Paper: PMC9976743
Gene lists read by software from the paper's tables and supplementary files (Rummagene). Names were converted to human gene symbols, whatever the organism studied; row order is not kept.

Column: nwac258_supplemental_file.xlsx-high_pressure-Run_No
Caption: magmas. Most of the experiments were conducted under oxygen fugacities > fayalite-magnetite-quartz buffer (FMQ) (**Supplementary materials**)  Click here for additional data file
Genes (10): TOPORS, PDE6A, CERKL, MAK, IDH3A, KIF3B, RP1L1, NR2E3, USH2A, FSCN2
